Paper: PMC12644728 (part 4 of 5)
Source: Rummagene, which extracts columns of genes from supplementary tables. Genes are given as human symbols even where the study used another organism, and not in the table's order.

Column: 41598_2025_25463_MOESM5_ESM.xlsx-Table_S5_PanImmune_GeneSet-Unnamed_148
Genes (18): DNASE1L3 FGF12 FGF21 FUT4 IL27RA IL9R JUP KLRK1 MUC5AC NPTXR PAICS PRC1 PRPF19 RAET1G RGN RHOA TMEM130 TNFRSF18

Column: 41598_2025_25463_MOESM5_ESM.xlsx-Table_S5_PanImmune_GeneSet-Unnamed_149
Genes (18): CLDN11 CTSS DNAJC17 FGF13 FGF22 FYN IFNLR1 IL1R2 IL4R INSR JCHAIN PBXIP1 PDIA2 RECQL RGS10 SNX17 TESPA1 TLR8

Column: 41598_2025_25463_MOESM5_ESM.xlsx-Table_S5_PanImmune_GeneSet-Unnamed_150
Genes (18): ANK2 ANXA5 DNAJB1 FGF14 FGF23 G6PC1 IL2RA JADE3 KDR KRR1 LDHB MTPN OBP2A PCSK7 PIK3AP1 RECQL5 RETREG1 TCHHL1

Column: 41598_2025_25463_MOESM5_ESM.xlsx-Table_S5_PanImmune_GeneSet-Unnamed_151
Genes (18): CTSW DRAM2 EMC3 ESRRG FGF16 FGF3 GBP1 HELQ IL2RB ITPR1 LEPR PDAP1 PLTP PXN REN TAGLN TINAGL1 ZNF831

Column: 41598_2025_25463_MOESM5_ESM.xlsx-Table_S5_PanImmune_GeneSet-Unnamed_152
Genes (18): COA5 ERRFI1 FBLN5 FGF17 FGF4 GBP2 IFNGR1 IL2RG ITGB1 LGR4 MX1 PA2G4 PDK2 RDM1 RELL1 SYNC TASL TEAD2

Column: 41598_2025_25463_MOESM5_ESM.xlsx-Table_S5_PanImmune_GeneSet-Unnamed_153
Genes (17): ATR CISH CITED2 EVI2A FGF18 FGF5 GFI1 IL31RA IRF8 LGR5 MTSS1 PFKP RCBTB2 RIGI RUVBL1 SLC22A17 TNFAIP3

Column: 41598_2025_25463_MOESM5_ESM.xlsx-Table_S5_PanImmune_GeneSet-Unnamed_154
Genes (18): ATRIP CEP41 FGF19 FGF6 FGF7 GFPT1 IL3RA IRF3 IRF4 LGR6 PFN1 RCBTB1 SAMD3 SMAGP SNRPD1 WFIKKN1 WNT10B YBX3

Column: 41598_2025_25463_MOESM5_ESM.xlsx-Table_S5_PanImmune_GeneSet-Unnamed_155
Genes (18): CDR2 FGF2 FGF7 GNA11 IL4R IMPA2 INPPL1 LCK LHCGR LOXL2 MDC1 NCF4 PITPNC1 RASSF4 SFRP1 SFTPA2 SUSD3 WFDC2

Column: 41598_2025_25463_MOESM5_ESM.xlsx-Table_S5_PanImmune_GeneSet-Unnamed_156
Genes (18): CDC25B FGF20 FGF8 GNG7 GZMK HMCN1 IL4R IL5RA IL6 LDHB LIFR LPA PIK3R1 PKIG POLE2 RAD1 RASSF2 RBMS3

Column: 41598_2025_25463_MOESM5_ESM.xlsx-Table_S5_PanImmune_GeneSet-Unnamed_157
Genes (17): CDC14A CXCR3 FGF21 FGF9 GZMH IL6R LBP LTB4R MAPRE1 MEN1 PLA2R1 PLBD1 RAD9A RARRES1 SKAP2 TCEAL7 UMODL1

Column: 41598_2025_25463_MOESM5_ESM.xlsx-Table_S5_PanImmune_GeneSet-Unnamed_158
Genes (18): ALDH2 CD96 FGF22 FIGNL2 FLT3LG GPR15 HSPA5 HUS1 IGLL1 IL7R IMP4 KLRD1 LTB4R2 OGN PLAUR RAPH1 RBP4 TGFB1

Column: 41598_2025_25463_MOESM5_ESM.xlsx-Table_S5_PanImmune_GeneSet-Unnamed_159
Genes (17): CD48 CD6 EMP2 FGF23 FLT3LG GPR18 H2BC12 LOC102723407 LTBR MAGI2 NCR1 NPDC1 PF4V1 PLD3 RAD17 RAP2B SFTPA1

Column: 41598_2025_25463_MOESM5_ESM.xlsx-Table_S5_PanImmune_GeneSet-Unnamed_160
Genes (18): ANXA1 CD5 CHEK1 CR2 CXCR2 FGF3 FSHB GPR27 GUK1 IGL IL32 LOC102724971 MC1R MMP9 NOX4 PLG PSMD2 RAP1A

Column: 41598_2025_25463_MOESM5_ESM.xlsx-Table_S5_PanImmune_GeneSet-Unnamed_161
Genes (17): ANOS1 CD3G CHEK2 FGF4 FILIP1 GAL GPR35 IL9R LTF MC2R MET NINJ2 ODC1 PLOD2 RAC2 TTC24 TXK

Column: 41598_2025_25463_MOESM5_ESM.xlsx-Table_S5_PanImmune_GeneSet-Unnamed_162
Genes (16): CD180 CD3E FGF5 GALP GRK5 IFNB1 IFRD2 INSR LHFPL2 MC3R MPP1 MPP7 PLXNB1 RAB31 TLR4 TP53

Column: 41598_2025_25463_MOESM5_ESM.xlsx-Table_S5_PanImmune_GeneSet-Unnamed_163
Genes (17): ANKRD6 BTLA CD3D FGF6 GAST GRK6 IFNG IL7R KDR LMNB2 LRRN3 MC4R PNN RAB11FIP1 RBP5 TCTN1 TP53BP1

Column: 41598_2025_25463_MOESM5_ESM.xlsx-Table_S5_PanImmune_GeneSet-Unnamed_164
Genes (17): CD28 DMXL1 FABP7 FCRL3 FGF7 GCG GRN LEPR MCHR1 PLEKHH2 PLOD2 POLE2 QKI RFXANK RIF1 SPAG11B ZAP70

Column: 41598_2025_25463_MOESM5_ESM.xlsx-Table_S5_PanImmune_GeneSet-Unnamed_165
Genes (16): A2M CD247 CEP41 FABP5 FGF8 GDF1 KYNU LGR4 MCHR2 NCEH1 NR3C1 PDCD1LG2 POLR3K PYGL RASSF2 TOPBP1

Column: 41598_2025_25463_MOESM5_ESM.xlsx-Table_S5_PanImmune_GeneSet-Unnamed_166
Genes (17): ARMCX4 CAPZB CD2 CLK2 CTSL FABP3 FGF9 GDF10 GRP LGR5 LTB MET NME1 PICALM PIK3C2B POR PTTG1

Column: 41598_2025_25463_MOESM5_ESM.xlsx-Table_S5_PanImmune_GeneSet-Unnamed_167
Genes (16): ACTL6A CCND2 CDC14A CXCL13 FABP2 FUBP1 GDF11 GSPT1 LGR6 MLNR NFKB1 PER1 PPIH PTPRE SH3GLB1 VEGFD

Column: 41598_2025_25463_MOESM5_ESM.xlsx-Table_S5_PanImmune_GeneSet-Unnamed_168
Genes (16): APOBEC3G CCL5 CDC34 DCLK1 FABP4 FIGNL2 GDF15 GPR171 GYPC HLA-DRA IGH LHCGR MPL PSMA7 PTPRC SNPH

Column: 41598_2025_25463_MOESM5_ESM.xlsx-Table_S5_PanImmune_GeneSet-Unnamed_169
Genes (18): ARHGAP28 CAMK4 CCDC25 CXCL11 FABP6 FLT3LG GDF2 GZMH IFNGR2 IGK LIFR MTNR1A NCOA4 NOL4L PSMC3 PTPN21 R3HDML SNRPA1

Column: 41598_2025_25463_MOESM5_ESM.xlsx-Table_S5_PanImmune_GeneSet-Unnamed_170
Genes (17): ACOX1 BMF BUB1B CBX1 ECRG4 FSHB GDF3 GZMA IFIT3 IRF4 LTB4R MTNR1B NOD2 OASL PSMD1 PSMD12 RETREG1

Column: 41598_2025_25463_MOESM5_ESM.xlsx-Table_S5_PanImmune_GeneSet-Unnamed_171
Genes (17): BIN2 CRABP2 FYB1 GAL GDF5 GZMB IFI27 LTB4R2 LYAR MBL2 MYD88 NGFR PRRG1 PSMD14 SETBP1 SIT1 TRHDE

Column: 41598_2025_25463_MOESM5_ESM.xlsx-Table_S5_PanImmune_GeneSet-Unnamed_172
Genes (17): BEX3 CRABP1 EOMES EPHA7 GALP GDF6 GZMK HVCN1 LINS1 LTBR NMBR PFN1 PRPF38B PSMD2 SAMD9 SFTPA1 SLC22A4

Column: 41598_2025_25463_MOESM5_ESM.xlsx-Table_S5_PanImmune_GeneSet-Unnamed_173
Genes (17): BCL11B BEX3 CD80 CPAP GAST GDF7 GZMM HUWE1 MC1R MGME1 NPR1 PRKAG2 PTPRU RBP1 RBP7 RNASE2 SCRG1

Column: 41598_2025_25463_MOESM5_ESM.xlsx-Table_S5_PanImmune_GeneSet-Unnamed_174
Genes (16): BAG3 COTL1 DUOX1 FCRL1 GCG GDF9 HSPA6 MC2R NPR3 P2RY10 PRIMA1 PTS SEC14L1 SEM1 TLR2 ZNF677

Column: 41598_2025_25463_MOESM5_ESM.xlsx-Table_S5_PanImmune_GeneSet-Unnamed_175
Genes (16): ACSL1 ATP1A1 GDF1 GDNF HCK HSPA5 MC3R NR0B1 OBP2B PLAAT4 PRDX1 PUS10 SLC40A1 SPRYD7 TNIP3 ZFPM2

Column: 41598_2025_25463_MOESM5_ESM.xlsx-Table_S5_PanImmune_GeneSet-Unnamed_176
Genes (16): ARL4C CD180 GDF10 GH1 HCLS1 HRK MC4R NR0B2 PEG3 PLAU PLXNC1 PPP1CC RBM14 RBP2 SCML4 USPL1

Column: 41598_2025_25463_MOESM5_ESM.xlsx-Table_S5_PanImmune_GeneSet-Unnamed_177
Genes (15): ARID3A GDF11 GH2 IL1B KIR2DL4 LCN15 MCHR1 MRPL12 NCKAP1L NR1D1 PNPO RBMX RNF141 SERP2 UBN1

Column: 41598_2025_25463_MOESM5_ESM.xlsx-Table_S5_PanImmune_GeneSet-Unnamed_178
Genes (16): ADAMTS1 AQP3 CD79A CETP CFHR2 GDF15 GHRH HLA-DRB5 ITGAX MCHR2 NIBAN1 NR1D2 PAEP PMP22 REV3L ZNF415

Column: 41598_2025_25463_MOESM5_ESM.xlsx-Table_S5_PanImmune_GeneSet-Unnamed_179
Genes (16): APOE FABP12 GDF2 GHRL GLRX3 HHEX HJV HLA-DRB1 LAX1 LY86 MAMDC2 MET NR1H2 PLXNB1 RFC3 RXRA

Column: 41598_2025_25463_MOESM5_ESM.xlsx-Table_S5_PanImmune_GeneSet-Unnamed_180
Genes (16): APBA2 DNAAF9 FABP9 GDF3 GIP HLA-A HLA-DQB2 HLA-DRA MLNR MUC5AC NR1H3 PLXDC2 RBM24 RNASEH2A TNS3 WSB2

Column: 41598_2025_25463_MOESM5_ESM.xlsx-Table_S5_PanImmune_GeneSet-Unnamed_181
Genes (16): ANXA1 AQP9 CTSS GDF5 GKN1 HLA-B HLA-DQB2 LCNL1 MEOX2 MPL MRPS16 NR1H4 NUP88 PLTP RNF138 SLAMF7

Column: 41598_2025_25463_MOESM5_ESM.xlsx-Table_S5_PanImmune_GeneSet-Unnamed_182
Genes (15): AKTIP C8G CDIPT DCLRE1B GDF6 GMFB HLA-DMA HLA-DQB1 LY9 MTNR1A NR1I2 OBP2A PLN RNF41 TLR7

Column: 41598_2025_25463_MOESM5_ESM.xlsx-Table_S5_PanImmune_GeneSet-Unnamed_183
Genes (15): ADA GDF7 GMFG HLA-DMB HLA-DQA2 HVCN1 MKKS MTNR1B NR1I3 PLEKHF2 PLTP RPN1 SPAG11A TMEM140 VNN2

Column: 41598_2025_25463_MOESM5_ESM.xlsx-Table_S5_PanImmune_GeneSet-Unnamed_184
Genes (15): ACVR2B CD28 CPEB4 GDF9 GLUL GNRH1 HLA-DOA HLA-DQA1 MX1 NGFR NR2C1 PI15 PLEK RRM2B ZNF154

Column: 41598_2025_25463_MOESM5_ESM.xlsx-Table_S5_PanImmune_GeneSet-Unnamed_185
Genes (15): ACTN1 BTLA GDNF GNLY GNRH2 HLA-DOB HLA-DPB1 NMBR NOX1 NR2C2 NXPH3 PLCG2 RIGI RUVBL1 SPAG17

Column: 41598_2025_25463_MOESM5_ESM.xlsx-Table_S5_PanImmune_GeneSet-Unnamed_186
Genes (14): AAK1 ABCD2 GH1 GPHA2 HLA-DPA1 IFNL1 MAP2K3 NPR1 NR2E1 PLCB4 PMP2 RFX5 SATB1 UAP1

Column: 41598_2025_25463_MOESM5_ESM.xlsx-Table_S5_PanImmune_GeneSet-Unnamed_187
Genes (14): APOD COQ2 FMOD GH2 GPHB5 HLA-DOB HLA-DPB1 IDO1 IRF3 NPR3 NR2E3 PLBD1 SCD ZCCHC7

Column: 41598_2025_25463_MOESM5_ESM.xlsx-Table_S5_PanImmune_GeneSet-Unnamed_188
Genes (13): CPVL GHRH GPI HLA-DOA HLA-DQA1 NR0B1 NR2F1 ORM2 PLAU SDC1 SFTPA2 TNFSF8 WDHD1

Column: 41598_2025_25463_MOESM5_ESM.xlsx-Table_S5_PanImmune_GeneSet-Unnamed_189
Genes (14): ADAMDEC1 CYTH1 DCBLD2 GHRL GREM1 HLA-DMB HLA-DQB1 HLX NR0B2 NR2F2 ORM1 PLA2G2A SELENBP1 SFTPA2

Column: 41598_2025_25463_MOESM5_ESM.xlsx-Table_S5_PanImmune_GeneSet-Unnamed_190
Genes (14): BTNL9 CCR2 GIP GREM2 HLA-DMA HLA-DRA LPA NR1D1 NR2F6 PKIB SAR1B SERPING1 TM9SF2 TNF

Column: 41598_2025_25463_MOESM5_ESM.xlsx-Table_S5_PanImmune_GeneSet-Unnamed_191
Genes (14): CD79B CTSG FUT7 GKN1 GRN H2BC12 HLA-DRB1 LBP NR1D2 NR3C1 OLIG1 PIK3R5 PSMA7 SFTPB

Column: 41598_2025_25463_MOESM5_ESM.xlsx-Table_S5_PanImmune_GeneSet-Unnamed_192
Genes (14): CD38 CLEC6A GMFB GRP HHEX HLA-E JAZF1 NR1H2 NR3C2 PIK3IP1 PRTN3 PSMC3 RBP4 SLC16A1

Column: 41598_2025_25463_MOESM5_ESM.xlsx-Table_S5_PanImmune_GeneSet-Unnamed_193
Genes (14): COPS6 CR1L GMFG GUCA2A HERPUD1 HLA-G MAPK1 MARVELD2 NR1H3 NR4A1 PIK3CG SFTPA1 SLC25A5 SYVN1

Column: 41598_2025_25463_MOESM5_ESM.xlsx-Table_S5_PanImmune_GeneSet-Unnamed_194
Genes (14): CCDC91 DUT GNRH1 HAMP HECW2 HNRNPH2 IFIT3 LAG3 NOX4 NR1H4 NR4A2 PIK3CD PML SLC40A1

Column: 41598_2025_25463_MOESM5_ESM.xlsx-Table_S5_PanImmune_GeneSet-Unnamed_195
Genes (14): AEN BLNK DCAF12 GNRH2 GUCD1 HBEGF HSD11B1 IL18RAP LTF NR1I2 NR4A3 PIK3AP1 PPIH SLC5A3

Column: 41598_2025_25463_MOESM5_ESM.xlsx-Table_S5_PanImmune_GeneSet-Unnamed_196
Genes (14): BEST1 CYBB GPHA2 GSTZ1 HDGF HERPUD1 HSPA1B IFNB1 KLRC3 NR1I3 NR5A1 PHF19 PICALM SLPI

Column: 41598_2025_25463_MOESM5_ESM.xlsx-Table_S5_PanImmune_GeneSet-Unnamed_197
Genes (14): CXorf65 DNASE1 DTX1 GPHB5 GSAP HGF HTR5A ISG20 NR2C1 NR5A2 PGM5 RBP5 SMS TPM2

Column: 41598_2025_25463_MOESM5_ESM.xlsx-Table_S5_PanImmune_GeneSet-Unnamed_198
Genes (14): ANK2 BCL3 FABP7 GPI GRK3 HTN3 ICAM2 KCNA3 MCTS1 NR2C2 NR6A1 PFKFB3 RHOBTB2 SMURF2

Column: 41598_2025_25463_MOESM5_ESM.xlsx-Table_S5_PanImmune_GeneSet-Unnamed_199
Genes (14): CXCR5 EIF4EBP1 FABP5 GNA12 GREM1 IAPP ICAM3 ISG20L2 NPL NR2E1 NRP1 PFKFB2 PVRIG SNRPA

Column: 41598_2025_25463_MOESM5_ESM.xlsx-Table_S5_PanImmune_GeneSet-Unnamed_200
Genes (14): FABP3 GM2A GREM2 HNRNPR IFNA1 IRF8 ITM2B KLF1 KLRC4 NOX5 NR2E3 NRP2 PELI1 SNRPA1

Column: 41598_2025_25463_MOESM5_ESM.xlsx-Table_S5_PanImmune_GeneSet-Unnamed_201
Genes (13): FABP2 GLDC GRN IFI35 IFNA10 NOX3 NR2F1 OGFR PECAM1 SIGLEC7 SNRPB ST6GALNAC2 VPREB3

Column: 41598_2025_25463_MOESM5_ESM.xlsx-Table_S5_PanImmune_GeneSet-Unnamed_202
Genes (14): CHERP DUOX2 FABP4 FAM216A GCNT1 GRP IFNA13 NR2F2 OPRD1 PCSK6 SNRPC SP110 TLR8 TNFRSF13B

Column: 41598_2025_25463_MOESM5_ESM.xlsx-Table_S5_PanImmune_GeneSet-Unnamed_203
Genes (14): ABHD5 CCR4 FZD5 GUCA2A IFNA14 IFNAR2 NR2F6 OPRK1 PCOLCE2 R3HDML SLC2A1 SNRPD1 TEX30 TLR3

Column: 41598_2025_25463_MOESM5_ESM.xlsx-Table_S5_PanImmune_GeneSet-Unnamed_204
Genes (14): ABTB1 BPIFA3 CMC2 E2F5 FUBP1 HAMP IFNA16 IFNG NR3C1 OPRL1 PBRM1 SNRPE TFRC TIFAB

Column: 41598_2025_25463_MOESM5_ESM.xlsx-Table_S5_PanImmune_GeneSet-Unnamed_205
Genes (12): BPIFB1 CMSS1 FOXP1 GSN HBEGF HECW2 IFIH1 IFNA17 NR3C2 OPRM1 PARP9 SQLE

Column: 41598_2025_25463_MOESM5_ESM.xlsx-Table_S5_PanImmune_GeneSet-Unnamed_206
Genes (13): ARRDC5 DYNC2I2 FLII HDGF IFIT2 IFNA2 KYAT3 LRP1 NR4A1 OASL OSMR PARP8 SRM

Column: 41598_2025_25463_MOESM5_ESM.xlsx-Table_S5_PanImmune_GeneSet-Unnamed_207
Genes (13): CRABP2 FIG4 GZMM HDGFL3 IFNA21 JPT2 MSRA NR4A2 OXTR PARP14 SSR3 TLR10 TRIM5

Column: 41598_2025_25463_MOESM5_ESM.xlsx-Table_S5_PanImmune_GeneSet-Unnamed_208
Genes (13): CRABP1 EMC1 FGD2 GATA6 HGF IDO1 IFNA4 IL7R LYN NR4A3 PAQR8 PGR ZNRD2

Column: 41598_2025_25463_MOESM5_ESM.xlsx-Table_S5_PanImmune_GeneSet-Unnamed_209
Genes (13): ADGRG5 CENPU FCRLA GDF15 HTN3 IFNA5 IGLL1 NR5A1 PAPLN PGRMC2 RBP7 STK17A TECPR2

Column: 41598_2025_25463_MOESM5_ESM.xlsx-Table_S5_PanImmune_GeneSet-Unnamed_210
Genes (13): CCDC50 DUOX1 FCRL5 IAPP IFNA6 IL2RB NEDD4 NR5A2 NUP58 PAK1 PLAUR SVIL UBE2B

Column: 41598_2025_25463_MOESM5_ESM.xlsx-Table_S5_PanImmune_GeneSet-Unnamed_211
Genes (14): ADIPOQ FCRL2 HACD2 IFNA1 IFNA7 IL2RG KAZN LTA NR6A1 OBP2B PAG1 PLXNA1 TAGLN TSTD2

Column: 41598_2025_25463_MOESM5_ESM.xlsx-Table_S5_PanImmune_GeneSet-Unnamed_212
Genes (13): BHLHE40 FCRL1 FYRD1 IFNA10 IFNA8 IL6R MIIP NRP1 OTULINL PLCG2 PLXNA2 RBP2 STAT3

Column: 41598_2025_25463_MOESM5_ESM.xlsx-Table_S5_PanImmune_GeneSet-Unnamed_213
Genes (14): ELOC FCGR2B GPR183 IFNA13 IFNB1 IL7 LCN15 MB MYO1E NRP2 OSTF1 PLXNA3 STAT1 TFPI2

Column: 41598_2025_25463_MOESM5_ESM.xlsx-Table_S5_PanImmune_GeneSet-Unnamed_214
Genes (13): CETP CORO1A FBXO41 FGL2 IFNA14 IFNE IL7R KLRC1 OGFR OSGEP PLXNA4 SOCS3 TIMP2

Column: 41598_2025_25463_MOESM5_ESM.xlsx-Table_S5_PanImmune_GeneSet-Unnamed_215
Genes (13): CXCR2 FABP12 FBXO10 GRN HEATR9 IFNA16 IFNG OPRD1 OSBPL3 PLXNB1 POU2F2 SEMG1 TNFAIP2

Column: 41598_2025_25463_MOESM5_ESM.xlsx-Table_S5_PanImmune_GeneSet-Unnamed_216
Genes (12): AFF3 ARAP3 FABP9 GPR18 IFNA17 IFNK IL9R OPRK1 OSBPL11 PLXNB2 TNFRSF12A TNFSF10

Column: 41598_2025_25463_MOESM5_ESM.xlsx-Table_S5_PanImmune_GeneSet-Unnamed_217
Genes (13): BPIFA1 CCL20 GM2A IFNA2 IFNW1 IL10RA LGALS3 NIBAN3 OAS3 OPRL1 PLXNB3 TNFSF12 ZNF683

Column: 41598_2025_25463_MOESM5_ESM.xlsx-Table_S5_PanImmune_GeneSet-Unnamed_218
Genes (13): BATF2 F5 IFNA21 IGF1 IL15 LCNL1 OAS2 OPRM1 PLXNC1 POU2AF1 SOCS1 TNXB ZIC2

Column: 41598_2025_25463_MOESM5_ESM.xlsx-Table_S5_PanImmune_GeneSet-Unnamed_219
Genes (13): C8G CLNK EVI5L FNBP4 HBG1 IFNA4 IGF2 IL15RA NTN4 OSMR PLXND1 RNASEL TOMM40

Column: 41598_2025_25463_MOESM5_ESM.xlsx-Table_S5_PanImmune_GeneSet-Unnamed_220
Genes (13): EPHX1 IFNA5 IL10 IL16 IRF1 NRIP1 OXTR PPARA RGL4 SLA SPAG11A TP53INP1 UROS

Column: 41598_2025_25463_MOESM5_ESM.xlsx-Table_S5_PanImmune_GeneSet-Unnamed_221
Genes (13): BIRC3 EPB41L2 FCGR1A IFNA6 IL11 IL15 NPL PGR PI15 PPARD RGS2 TNFRSF9 TPI1

Column: 41598_2025_25463_MOESM5_ESM.xlsx-Table_S5_PanImmune_GeneSet-Unnamed_222
Genes (13): APOBEC3F EGR1 FCGR3A IDO1 IFNA7 IL12A NAMPT NOX1 NPC2 PGRMC2 PPARG TPM1 WIPF1

Column: 41598_2025_25463_MOESM5_ESM.xlsx-Table_S5_PanImmune_GeneSet-Unnamed_223
Genes (14): CXCL10 EBF1 IFNA8 IFNG IGL IL12B NLN PLAAT4 PLAUR PMP2 PRLHR STX6 TPD52 TPM2

Column: 41598_2025_25463_MOESM5_ESM.xlsx-Table_S5_PanImmune_GeneSet-Unnamed_224
Genes (13): APOD CHIT1 E2F5 IFNB1 IGL IL13 INPP5A NFATC2 PLXNA1 PRLR TARP TRIM22 UBE2L6

Column: 41598_2025_25463_MOESM5_ESM.xlsx-Table_S5_PanImmune_GeneSet-Unnamed_225
Genes (13): CA2 CD40LG DTX1 IFNA1 IFNE IL15 INPP5D MS4A1 NFATC1 ORM2 PLXNA2 PTAFR TUBG1

Column: 41598_2025_25463_MOESM5_ESM.xlsx-Table_S5_PanImmune_GeneSet-Unnamed_226
Genes (12): BCL11A CCR8 CD40 DRAM2 IFNG IL16 IRF1 ORM1 PLXNA3 PTGDR SERPING1 UAP1

Column: 41598_2025_25463_MOESM5_ESM.xlsx-Table_S5_PanImmune_GeneSet-Unnamed_227
Genes (13): CLEC4E DMXL1 IFNK IL17A IRF4 NDST1 PLXNA4 PTGDS SMAD3 TLR7 TNF UBE2J1 VMP1

Column: 41598_2025_25463_MOESM5_ESM.xlsx-Table_S5_PanImmune_GeneSet-Unnamed_228
Genes (13): ADAM28 CTSG DENND5B IFNW1 IGL IL17B IRF5 MFSD1 NCOA4 PLXNB1 PPIA PTGER1 UMPS

Column: 41598_2025_25463_MOESM5_ESM.xlsx-Table_S5_PanImmune_GeneSet-Unnamed_229
Genes (13): CD79A DENND4B DNAJC10 HFE IGF1 IL17C IRF6 NCKAP1L PCK1 PLXNB2 PRTN3 PTGER2 VAMP4

Column: 41598_2025_25463_MOESM5_ESM.xlsx-Table_S5_PanImmune_GeneSet-Unnamed_230
Genes (12): CLECL1 DDR1 IGF2 IL17D IRF7 MAPK1 NCF2 PLXNB3 PTGER3 STAT6 VDAC1 ZYX

Column: 41598_2025_25463_MOESM5_ESM.xlsx-Table_S5_PanImmune_GeneSet-Unnamed_231
Genes (13): DAPP1 HK3 HLA-DQB2 IL10 IL17F ISG20 MYCN NCEH1 NLRX1 PLXNC1 PML PTGER4 WBP2

Column: 41598_2025_25463_MOESM5_ESM.xlsx-Table_S5_PanImmune_GeneSet-Unnamed_232
Genes (13): AEN CYTH1 IGLL1 IL11 IL18 ITGA4 NAIP PGC PIM1 PLXND1 PTGFR TOX WDHD1

Column: 41598_2025_25463_MOESM5_ESM.xlsx-Table_S5_PanImmune_GeneSet-Unnamed_233
Genes (13): ABCA1 CYBB CYSLTR1 IL12A IL19 ITGAM KLRB1 NADK PPARA PTH1R SPOPL VEGFA WSB1

Column: 41598_2025_25463_MOESM5_ESM.xlsx-Table_S5_PanImmune_GeneSet-Unnamed_234
Genes (13): BPIFA2 CYBB IKBKE IL12B IL1A ITGB2 MAP3K8 NAAA PPARD PTH2R SIGLEC5 TSPAN32 WSB2

Column: 41598_2025_25463_MOESM5_ESM.xlsx-Table_S5_PanImmune_GeneSet-Unnamed_235
Genes (13): BSG CCR6 CYB561D2 IL13 IL1B ISG15 ISG20 ITGB7 MYO5A PIGS PPARG RARA WTAP

Column: 41598_2025_25463_MOESM5_ESM.xlsx-Table_S5_PanImmune_GeneSet-Unnamed_236
Genes (13): BCL3 CYB561A3 DCANP1 DHX58 IL15 IL38 ITK LETMD1 LIMK2 MYO1F PRLHR RARB ZNF219

Column: 41598_2025_25463_MOESM5_ESM.xlsx-Table_S5_PanImmune_GeneSet-Unnamed_237
Genes (13): CXCR5 HLA-DRB4 IL16 IL1RN ISG20L2 JAK2 MTUS1 PRLR RARG SMC6 TMEM259 TNFAIP3 ZNF83

Column: 41598_2025_25463_MOESM5_ESM.xlsx-Table_S5_PanImmune_GeneSet-Unnamed_238
Genes (13): ACSS2 CR1 CTSZ EVI2B IL17A IL2 KIF2A MTSS1 NOX5 PTAFR ROBO1 SPIB TFR2

Column: 41598_2025_25463_MOESM5_ESM.xlsx-Table_S5_PanImmune_GeneSet-Unnamed_239
Genes (13): ACIN1 CTSH FCN2 IL17B IL20 KIR2DL4 MTM1 NOX3 NR1H2 PAK1 PTGDR ROBO2 SPATC1

Column: 41598_2025_25463_MOESM5_ESM.xlsx-Table_S5_PanImmune_GeneSet-Unnamed_240
Genes (13): CR2 CREG1 DUOX2 IL17C IL21 KLRB1 MTAP MUC4 PTGDS ROBO3 SEL1L3 TNFAIP8L2-SCNM1 WDR1

Column: 41598_2025_25463_MOESM5_ESM.xlsx-Table_S5_PanImmune_GeneSet-Unnamed_241
Genes (13): ARMCX3 CD19 CR1 F2R FOXP1 IL17D IL22 KLRC1 MSN PTGER1 RORA TLR3 UBXN6

Column: 41598_2025_25463_MOESM5_ESM.xlsx-Table_S5_PanImmune_GeneSet-Unnamed_242
Genes (13): ART4 CORO2B ELN IL12RB2 IL17F IL23A KLRC3 MRPL19 PTGER2 RHOC RORB TFRC TOP2A

Column: 41598_2025_25463_MOESM5_ESM.xlsx-Table_S5_PanImmune_GeneSet-Unnamed_243
Genes (13): ACTL6A CORO1C EIF2AK1 HLA-DRB1 IFIH1 IL18 IL24 IL27 KLRD1 MRC1 MZB1 PTGER3 RORC

Column: 41598_2025_25463_MOESM5_ESM.xlsx-Table_S5_PanImmune_GeneSet-Unnamed_244
Genes (12): ALAS2 CFB CORO1A IL19 IL25 IRF4 KRTAP5-9 LRP1 MAPT MPP1 PTGER4 RXFP1

Column: 41598_2025_25463_MOESM5_ESM.xlsx-Table_S5_PanImmune_GeneSet-Unnamed_245
Genes (13): COPS3 FCRL5 IL1A IL26 LAG3 LGALS9 LMO2 LYZ MPDU1 PHF21A PTGFR RXFP2 TRIM5

Column: 41598_2025_25463_MOESM5_ESM.xlsx-Table_S5_PanImmune_GeneSet-Unnamed_246
Genes (13): BHLHE40 CCL5 CNPPD1 COL14A1 IDO1 IL1B IL27 LAIR1 MNDA PTH1R RXFP3 TTC16 UBE2J1

Column: 41598_2025_25463_MOESM5_ESM.xlsx-Table_S5_PanImmune_GeneSet-Unnamed_247
Genes (13): ACTA2 APOC2 CENPN CNR2 GDF15 IL3 IL38 JCHAIN LAIR2 LEP MMP9 PTH2R RXRA

Column: 41598_2025_25463_MOESM5_ESM.xlsx-Table_S5_PanImmune_GeneSet-Unnamed_248
Genes (13): CLIC4 CYLD FCGR3A IL31 IL36RN KLRC2 LAMC1 MMP14 NEDD4 RARA RXRB SHMT2 SLC22A17

Column: 41598_2025_25463_MOESM5_ESM.xlsx-Table_S5_PanImmune_GeneSet-Unnamed_249
Genes (13): ADIPOQ CIITA IL32 IL36A KLKB1 LCK MGAT4A NCR3 NRIP3 PI3 RARB RRAS2 RXRG

Column: 41598_2025_25463_MOESM5_ESM.xlsx-Table_S5_PanImmune_GeneSet-Unnamed_250
Genes (13): CD79B CHERP CST4 IL33 IL37 LCP1 MFSD1 PGD RARG S1PR1 SPRYD7 STAT3 SYK

Column: 41598_2025_25463_MOESM5_ESM.xlsx-Table_S5_PanImmune_GeneSet-Unnamed_251
Genes (13): CHD7 CSRP1 GCNT1 IL34 IL36B LCP2 MFNG MRTO4 ROBO1 S1PR2 STAT1 TBX19 TNFRSF17

Column: 41598_2025_25463_MOESM5_ESM.xlsx-Table_S5_PanImmune_GeneSet-Unnamed_252
Genes (13): CEBPB CHRNA6 IFNL2 IL36G IL4 LEPR MAPK14 MERTK MIMS2 ROBO2 SCTR SIAH2 SYPL1

Column: 41598_2025_25463_MOESM5_ESM.xlsx-Table_S5_PanImmune_GeneSet-Unnamed_253
Genes (13): CDKN2A FAXDC2 IFITM2 IL1RN IL5 JUN LGALS2 MEOX1 ROBO3 SDC1 SOCS3 SUN2 TNFRSF8

Column: 41598_2025_25463_MOESM5_ESM.xlsx-Table_S5_PanImmune_GeneSet-Unnamed_254
Genes (13): CDCA7L COL16A1 GAPT IL2 IL6 ITGAV LGALS9 MEF2C MMP11 RORA SDC2 SEMG1 VTA1

Column: 41598_2025_25463_MOESM5_ESM.xlsx-Table_S5_PanImmune_GeneSet-Unnamed_255
Genes (13): C11orf21 CD86 FAM167A IL20 IL6ST IRF5 LMO2 MEF2A MME RORB SDC3 SNX2 TNFSF10

Column: 41598_2025_25463_MOESM5_ESM.xlsx-Table_S5_PanImmune_GeneSet-Unnamed_256
Genes (12): CCL20 CCR6 CD83 HLA-DQA1 IL21 IL7 LOXL2 ME2 RAB9A RORC SDC4 TPRKB

Column: 41598_2025_25463_MOESM5_ESM.xlsx-Table_S5_PanImmune_GeneSet-Unnamed_257
Genes (12): AMFR CD79B COQ2 IL12B IL22 IL9 IRAG2 ME1 RXFP1 SNX27 SOCS1 SORT1

Column: 41598_2025_25463_MOESM5_ESM.xlsx-Table_S5_PanImmune_GeneSet-Unnamed_258
Genes (13): CCPG1 CD79A CHMP2A IL12B IL23A INHA LRCH4 MCAM PRICKLE1 RNASEL RXFP2 SSTR1 TLR8

Column: 41598_2025_25463_MOESM5_ESM.xlsx-Table_S5_PanImmune_GeneSet-Unnamed_259
Genes (12): CD302 CD74 CMC2 GNLY IL24 INHBA IRF1 LSP1 MBOAT1 RXFP3 SSTR2 TTC7A

Column: 41598_2025_25463_MOESM5_ESM.xlsx-Table_S5_PanImmune_GeneSet-Unnamed_260
Genes (12): ATOSB CD72 CD81 DEPP1 IL15 IL25 INHBB LTB MBNL1 RXRA SLC15A2 SSTR5

Column: 41598_2025_25463_MOESM5_ESM.xlsx-Table_S5_PanImmune_GeneSet-Unnamed_261
Genes (13): APOBEC3F BDH2 CD38 CD74 EIF2AK2 IL26 INHBC KLF1 LY9 MAT2A RXRB TACR1 TLR10

Column: 41598_2025_25463_MOESM5_ESM.xlsx-Table_S5_PanImmune_GeneSet-Unnamed_262
Genes (12): AOC1 APOM CCL3 CD180 CD24 IL27 INHBE MAPKAPK3 PLAAT4 RXRG TEK TFEB

Column: 41598_2025_25463_MOESM5_ESM.xlsx-Table_S5_PanImmune_GeneSet-Unnamed_263
Genes (13): CACYBP CD22 CD83 CHIT1 CXCR5 GASK1B IFNL2 INS LY75 MAP3K5 S1PR1 SOD2 TGFBR1

Column: 41598_2025_25463_MOESM5_ESM.xlsx-Table_S5_PanImmune_GeneSet-Unnamed_264
Genes (12): ARHGAP24 CD200 CMBL IFNA1 IFNL3 IGLL5 INS-IGF2 LYL1 MAP3K1 NOD1 S1PR2 TGFBR2

Column: 41598_2025_25463_MOESM5_ESM.xlsx-Table_S5_PanImmune_GeneSet-Unnamed_265
Genes (11): CD1D CD40 FBXO41 GMPR IFNL1 INSL3 LYN MAP2K6 MAPK8 SCTR TGFBR3

Column: 41598_2025_25463_MOESM5_ESM.xlsx-Table_S5_PanImmune_GeneSet-Unnamed_266
Genes (11): ATP6V1B2 CD1C IL3 INSL4 MANBA MAPK3 SDC1 SH2D1A SWAP70 THRA TLR7

Column: 41598_2025_25463_MOESM5_ESM.xlsx-Table_S5_PanImmune_GeneSet-Unnamed_267
Genes (11): BANK1 BST2 CD19 IL31 INSL5 MAF MAGEB4 NBPF12 PPIA SDC2 THRB

Column: 41598_2025_25463_MOESM5_ESM.xlsx-Table_S5_PanImmune_GeneSet-Unnamed_268
Genes (12): BPHL CCL4L1 CD180 HFE IL32 INSL6 LYN M6PR MAL SDC3 SERPINA1 TIE1

Column: 41598_2025_25463_MOESM5_ESM.xlsx-Table_S5_PanImmune_GeneSet-Unnamed_269
Genes (13): BCL2A1 CCNG2 IL33 JAG1 L3MBTL4 LYZ MAN2B1 NCF2 PDLIM7 PLA2G2A SDC4 TNFRSF10A ZYX

Column: 41598_2025_25463_MOESM5_ESM.xlsx-Table_S5_PanImmune_GeneSet-Unnamed_270
Genes (13): C4orf50 CCDC50 GRN IL34 JAG2 LYN MAP1B MXD1 NLRX1 PDIA4 PRCP SORT1 TNFRSF10B

Column: 41598_2025_25463_MOESM5_ESM.xlsx-Table_S5_PanImmune_GeneSet-Unnamed_271
Genes (13): ATP6V0B C11orf24 DCBLD2 DNAH11 IL4 KITLG LY86 MAP4 PDGFRA PGC SPIB SSTR1 TNFRSF10C

Column: 41598_2025_25463_MOESM5_ESM.xlsx-Table_S5_PanImmune_GeneSet-Unnamed_272
Genes (13): ACSL3 BCL6 BTNL9 GNAI1 GRAMD1C IL5 KL LTBR MATK SSTR2 STAP1 TNFRSF10D VEGFA

Column: 41598_2025_25463_MOESM5_ESM.xlsx-Table_S5_PanImmune_GeneSet-Unnamed_273
Genes (13): BTLA CLEC10A FARSA GUCD1 IKBKE IL1RN IL6 LACRT LST1 MBP SSTR5 TNFRSF11A WNT5A

Column: 41598_2025_25463_MOESM5_ESM.xlsx-Table_S5_PanImmune_GeneSet-Unnamed_274
Genes (11): BTK FURIN IL6ST ISG15 KLHL12 LECT2 LRRFIP1 MEF2C RGS1 TLR1 TNFRSF12A

Column: 41598_2025_25463_MOESM5_ESM.xlsx-Table_S5_PanImmune_GeneSet-Unnamed_275
Genes (11): ADAR BSG DHX58 IFI44L IL7 LEFTY1 LRRC8C MET MFNG TACR1 TNFRSF13B

Column: 41598_2025_25463_MOESM5_ESM.xlsx-Table_S5_PanImmune_GeneSet-Unnamed_276
Genes (12): BRD4 CHP1 CXCL8 GRK3 IRAG2 LEFTY2 MICB POU2AF1 TEK TNFAIP3 TNFRSF13C TYK2

Column: 41598_2025_25463_MOESM5_ESM.xlsx-Table_S5_PanImmune_GeneSet-Unnamed_277
Genes (12): BMF CXCL9 IL9 LARGE2 LEP LRCH1 NOS2 TFR2 TGFBR1 TNFRSF14 TNFRSF18 ZNF599

Column: 41598_2025_25463_MOESM5_ESM.xlsx-Table_S5_PanImmune_GeneSet-Unnamed_278
Genes (11): BLNK FCN2 INHA JCHAIN LHB LPL MNDA SOAT1 TGFBR2 TNFRSF17 TRAF3

Column: 41598_2025_25463_MOESM5_ESM.xlsx-Table_S5_PanImmune_GeneSet-Unnamed_279
Genes (12): BLK HLA-DQA2 INHBA LIF LPCAT2 MPP1 MUC4 RUBCNL SEC24A TGFBR3 TNFRSF18 TPT1

Column: 41598_2025_25463_MOESM5_ESM.xlsx-Table_S5_PanImmune_GeneSet-Unnamed_280
Genes (12): BIRC3 DTHD1 F2R GCA INHBB JADE3 LPAR6 LRSAM1 MRC1 THRA TNFRSF19 TPM2

Column: 41598_2025_25463_MOESM5_ESM.xlsx-Table_S5_PanImmune_GeneSet-Unnamed_281
Genes (12): BCL7A ELN INHBC LMO2 LTA MYO1F NEO1 PLPP5 PPP1R18 THRB TNFRSF1A TVP23A

Column: 41598_2025_25463_MOESM5_ESM.xlsx-Table_S5_PanImmune_GeneSet-Unnamed_282
Genes (11): AHNAK BCL11A FPR1 IL27 INHBE LMBRD1 LTB MTX1 TIE1 TNFRSF1B ZBED2

Column: 41598_2025_25463_MOESM5_ESM.xlsx-Table_S5_PanImmune_GeneSet-Unnamed_283
Genes (11): BANK1 INS LITAF LOC102723407 LTBP1 MAPT MYD88 RBM7 TLR1 TNFRSF10A TNFRSF21

Column: 41598_2025_25463_MOESM5_ESM.xlsx-Table_S5_PanImmune_GeneSet-Unnamed_284
Genes (11): BACE2 DCLRE1C INS-IGF2 LILRA6 LIPA LTBP2 LYZ MYH10 TK2 TNFRSF10B TNFRSF25

Column: 41598_2025_25463_MOESM5_ESM.xlsx-Table_S5_PanImmune_GeneSet-Unnamed_285
Genes (11): ATP6V0A1 CCL5 CD40 FCRL2 INSL3 LILRB4 LTBP3 MYO1D PRDX2 TNFRSF10C TNFRSF4

Column: 41598_2025_25463_MOESM5_ESM.xlsx-Table_S5_PanImmune_GeneSet-Unnamed_286
Genes (11): ATP5F1B DOCK5 INSL4 LEP LHFPL2 LTBP4 MX2 MYO6 TNFRSF10D TNFRSF6B ZBTB32

Column: 41598_2025_25463_MOESM5_ESM.xlsx-Table_S5_PanImmune_GeneSet-Unnamed_287
Genes (11): ATG4A CNGB3 CYLD FCRL4 FGF2 INSL5 LGALS9 MDK MYO7A TNFRSF11A TNFRSF8

Column: 41598_2025_25463_MOESM5_ESM.xlsx-Table_S5_PanImmune_GeneSet-Unnamed_288
Genes (11): ADM ARHGEF3 FCRL1 FGA INSL6 KLKB1 LDLRAD4 MIA NUBP1 TNFRSF12A TNFRSF9

Column: 41598_2025_25463_MOESM5_ESM.xlsx-Table_S5_PanImmune_GeneSet-Unnamed_289
Genes (11): ARHGAP10 CD69 CST4 JAG1 LCP2 MIF NELL2 RAB10 TCF7L2 TNFRSF13B TRHR
